Gene lists read by software from the paper's tables and supplementary files (Rummagene). Names were converted to human gene symbols, whatever the organism studied; row order is not kept.

Genes (1367): ABAT, ABCA4, ABCC4, ABCD3, ABCF1, ABHD3, ABL2, ACACA, ACAD10, ACE2, ACLY, ACO1, ACOT1, ACOXL, ACSL1, ACSL3, ACSL4, ACSL5, ACSS2, ADAM8, ADAMTS1, ADAMTS6, ADAR, ADGRA3, ADGRF1, ADGRF4, ADGRG6, ADISSP, ADRB2, ADSS2, AFAP1, AFF1, AFF4, AFG2A, AGAP1, AGL, AGO4, AGPAT5, AGPS, AHCYL2, AIM2, AKT1S1, ALDH18A1, AMOT, AMPD2, AMPD3, ANGPTL2, ANGPTL4, ANKEF1, ANKIB1, ANKRD1, ANKRD10, ANP32A, ANTXR2, AP1S3, APLN, APMAP, APOL1, APOL2, APOL3, APOL6, ARB2A, ARHGAP11A, ARHGAP12, ARHGAP25, ARHGAP26, ARHGAP31, ARHGAP35, ARHGEF19, ARHGEF28, ARHGEF3, ARID4B, ARL14, ARMC6, ARMCX1, ARNT2, ARRB2, ASAP1, ASAP3, ASIC1, ATF3, ATP10D, ATP11A, ATP11B, ATP2B4, ATP8B1, ATP8B2, ATPAF2, ATPSCKMT, ATXN7L1, AUTS2, AXL, B2M, B3GALNT1, B3GNT2, B3GNT3, B4GALT5, BACH1, BAMBI, BARX2, BASP1, BATF2, BCAT1, BCCIP, BCO1, BCS1L, BHLHE40, BICD2, BICDL1, BIN1, BIRC2, BIRC3, BIRC5, BLNK, BLZF1, BMAL1, BMAL2, BMP7, BRAT1, BRF1, BRI3BP, BSDC1, BST2, BTBD2, BTBD7, BTC, BTK, BTN3A1, BTN3A2, BTN3A3, BUB1B, C19orf38, C1S, C1orf116, C1orf226, C21orf91, C5orf15, C6orf132, CACNG4, CAD, CALB1, CALCOCO1, CALD1, CALML4, CAMK2A, CAMKK1, CAMSAP1, CAND1, CARD6, CASKIN2, CASP1, CASP10, CASP7, CBX5, CBX6, CCBE1, CCDC186, CCDC3, CCDC71L, CCDC82, CCDC85A, CCDC85C, CCL22, CCL5, CCN1, CCN2, CCNA2, CCNF, CCNG2, CCNY, CCSER2, CD1D, CD274, CD2AP, CD46, CD47, CD55, CD7, CD74, CDC20, CDC50B, CDCA2, CDCA7L, CDCA8, CDCP1, CDH2, CDH4, CDH8, CDIN1, CDK17, CDKN1A, CDKN3, CDR2L, CEACAM1, CENPP, CENPQ, CEP20, CERCAM, CERK, CERS3, CERS6, CFB, CFLAR, CGN, CH25H, CHD2, CHD3, CHERP, CHID1, CHKA, CHLSN, CHML, CHMP5, CHN2, CHRM3, CHST11, CIMAP1B, CITED2, CKB, CLCA2, CLCN6, CLDN12, CLEC17A, CLIP1, CLN8, CLSTN3, CLTRN, CLUH, CMPK2, CMTM4, CMTR1, CMTR2, CNOT11, CNTN1, CNTNAP2, COBLL1, COG3, COL12A1, COL18A1, COL4A2, COL4A4, COL5A1, COL8A1, COXFA4L3, CPA4, CPEB2, CPNE8, CPT1B, CREB5, CREBL2, CREBRF, CRLS1, CRYBG2, CSDE1, CSF1, CSF2, CSNK2A1, CTCF, CTIF, CTNNAL1, CTSB, CTSO, CTSS, CTXN1, CUL3, CUX1, CXCL10, CXCL11, CXCL8, CXCL9, CXXC5, CYB5D1, CYLD, CYP26B1, CYP2J2, CYP4B1, CYP4V2, CYTH1, DAB2IP, DAPP1, DARS2, DBNDD1, DBP, DCLRE1C, DCUN1D2, DCUN1D3, DDAH2, DDI2, DDO, DDX60, DDX60L, DESI1, DESI2, DFFA, DGKG, DHRS11, DHRS3, DHX37, DHX58, DISP2, DLG1, DLK2, DLX2, DLX3, DLX5, DNAAF5, DNAJB9, DNASE1, DNHD1, DOCK11, DOK3, DPYSL2, DSG4, DTX3L, DUOX1, DUOX2, DUOXA1, DUSP16, DUSP4, DUSP6, DUSP9, DYNLT3, DYRK2, E2F2, EARS2, EDEM1, EDIL3, EEF2K, EFCAB14, EFNB2, EGR1, EHBP1L1, EIF2AK2, EIF2AK4, EIF4EBP1, EIF5A2, ELAVL1, ELAVL2, ELFN2, ELOVL7, EML5, ENAH, ENC1, EPHA2, EPHB2, EPN3, EPSTI1, ERAP2, ERF, ERLEC1, ESM1, ESRP2, ESYT1, ETS1, ETV3, ETV5, ETV7, EXO1, EXOC3L1, FA2H, FAABTP, FADS2, FAH, FAM111A, FAM114A1, FAM117A, FAM13B, FAM168B, FAM171A1, FAM20B, FAM20C, FARSB, FAS, FAT3, FBN2, FBRSL1, FBXL16, FBXO39, FCHO2, FDPS, FGD3, FGD6, FGF2, FGF5, FGFR2, FGFR3, FHOD3, FITM2, FKBP14, FLT4, FMNL2, FN1, FNDC3A, FNDC4, FNIP1, FOS, FOSB, FOSL1, FOXN1, FOXRED2, FRS2, FXYD3, FYB1, FZD1, FZD2, FZD4, FZD8, FZR1, GABARAPL1, GADD45A, GALNT10, GALNT18, GALNT2, GANC, GAS7, GATA2, GATAD2A, GATD1, GBP1, GBP2, GBP3, GBP4, GBP5, GBP7, GCA, GCH1, GCLC, GDA, GDF6, GET1, GFPT1, GIMAP2, GINS2, GJB4, GLB1L2, GMEB2, GNB1L, GNB4, GNG4, GNS, GOLGA7B, GORASP2, GPAM, GPC1, GPNMB, GPRC5B, GPSM2, GRAMD1B, GRAMD2B, GRB10, GREM1, GRHL3, GRIP1, GSDMB, GSE1, GSPT1, GTF3C2, GUF1, GYS1, H2AC6, H2BC21, H3-3B, HACD2, HACD4, HAPLN3, HBEGF, HBS1L, HCAR2, HDAC5, HDAC9, HDX, HEATR1, HELZ2, HERC4, HERC5, HERC6, HES2, HEY1, HIBADH, HIP1, HIPK2, HIVEP2, HLA-B, HLA-E, HLA-F, HMGCR, HMGCS1, HNF4G, HNRNPUL1, HOMER2, HOXA3, HOXC12, HOXC13, HPDL, HRH2, HSCB, HSH2D, HSP90AA1, HSPA12A, HSPA2, HSPB8, HTATIP2, HTATSF1, HTR3E, HYAL1, ID3, ID4, IDI1, IDO1, IER3, IFI16, IFI27, IFI35, IFI44, IFI44L, IFI6, IFIH1, IFIT1, IFIT2, IFIT3, IFIT5, IFITM1, IFITM3, IFNGR2, IFNL1, IFRD2, IGFBP6, IGSF9, IL15, IL15RA, IL18R1, IL1A, IL1B, IL2RG, IL33R, IL6, IL6ST, IL7R, ILF3, IMP4, INCENP, INPP4B, INPP5A, INSIG1, INSIG2, IPO5, IPO9, IQGAP3, IQSEC1, IQSEC3, IRF1, IRF7, IRS2, ISG15, ISG20, ITGA1, ITGA2, ITGA4, ITGA5, ITGB8, ITPRIP, ITPRIPL2, IVL, IVNS1ABP, JADE2, JAG2, JAK2, JUN, KANK2, KAT2A, KAZN, KCND3, KCNH3, KCNK1, KCNN1, KCTD12, KDM1A, KDM6A, KHNYN, KIAA0930, KIF18A, KIF1C, KIF20A, KIF3C, KIRREL1, KIT, KLF10, KLF11, KLF13, KLF2, KLF4, KLF6, KLF7, KLHDC7B, KLHL13, KLHL24, KLHL36, KLK1, KLK10, KLK11, KLK14, KREMEN2, KRT17, KRT80, L1CAM, LACTB, LAMP3, LAP3, LARP7, LAYN, LCE5A, LCN2, LCP1, LDB1, LDLR, LFNG, LGALS8, LGALS9, LGALSL, LGMN, LGR6, LIF, LIMK1, LIPG, LMBR1, LMNB2, LMO2, LMO7, LONRF1, LOXL1, LPAR6, LPIN1, LRATD1, LRATD2, LRP10, LRP2, LRPPRC, LRRC3, LRRC38, LRRC47, LRRC7, LSS, LTBP3, LUZP2, LY6G6C, LYRM7, MAB21L4, MAEA, MAFF, MAFG, MAN1A1, MAP3K4, MAP4K4, MAP7D3, MAPK15, MAPKAP1, MARCKS, MARCKSL1, MASTL, MATN2, MBP, MCL1, MCM5, MDC1, MDGA1, MED13, MED22, MEGF9, MEPCE, METAP1, METRN, METTL16, MFAP5, MFGE8, MICAL2, MICB, MINDY2, MLEC, MLKL, MLST8, MMP2, MMUT, MOCS2, MOV10, MPIG6B, MPP7, MPPED2, MPZL2, MR1, MRC2, MRPL19, MRPS5, MRTO4, MSMO1, MTDH, MTHFR, MTMR11, MTO1, MTREX, MTUS2, MUC1, MVD, MVP, MX1, MX2, MXD1, MXD3, MYBBP1A, MYC, MYD88, MYLIP, MYO1G, MYO5B, MYPN, N4BP1, NAA15, NACC2, NALCN, NAMPT, NANOS1, NAT10, NAV3, NCAPD2, NCAPD3, NCF2, NCLN, NCOA5, NCOA7, NCOR2, NCR3LG1, NCS1, NDST1, NECTIN1, NECTIN4, NEDD1, NEDD9, NEFM, NEK7, NETO2, NEU1, NEURL1B, NEURL3, NFE2L3, NFIC, NFIX, NFKB2, NFKBIZ, NHLRC3, NID1, NIPAL1, NKX3-1, NLE1, NLN, NLRC5, NLRP1, NMI, NOCT, NOL10, NOL6, NOP14, NOS1, NOTCH1, NOTCH3, NPC1, NPRL3, NR1D1, NR2F1, NR4A1, NRARP, NRP1, NSD2, NT5C3A, NT5DC2, NT5E, NTMT1, NUAK2, NUB1, NUDT5, NUMBL, NUP210, NXN, NXPE3, OAS1, OAS2, OAS3, OASL, ODC1, OLFML2A, ONECUT3, OPA1, OPN3, OPTN, ORAI2, ORAI3, OSBP2, OSBPL3, OSBPL7, OSMR, OTUD1, OVOL1, P2RX7, P2RY2, PABPC4, PACSIN2, PAFAH1B1, PAICS, PANK3, PAPSS2, PARD6G, PARP10, PARP12, PARP14, PARP3, PARP8, PARP9, PATL1, PBX1, PBXIP1, PCDH7, PCDHAC2, PCGF5, PCM1, PCSK5, PCSK9, PCYOX1, PCYT1B, PCYT2, PDCD11, PDCD1LG2, PDCD2, PDGFC, PDGFRL, PDLIM7, PDP1, PDP2, PDXK, PDZD2, PDZD8, PEG10, PER2, PES1, PFAS, PFKFB3, PFKM, PGAM5, PGBD5, PHACTR4, PHF11, PHGDH, PHLDA1, PHLPP1, PIK3AP1, PIK3C2B, PIK3C3, PIK3CA, PIK3IP1, PIK3R1, PIKFYVE, PITPNM3, PITX1, PJA2, PKN1, PLA2G4C, PLAAT2, PLAAT4, PLAU, PLAUR, PLB1, PLCG2, PLCXD3, PLEKHA4, PLEKHA7, PLPP2, PLSCR1, PLTP, PLXDC2, PLXNA2, PLXNA4, PMAIP1, PMEPA1, PML, PMPCA, PNPLA8, PNPO, PNPT1, PNRC1, PODXL, POF1B, POFUT1, POGLUT3, POLA1, POLD1, POLK, POLR2B, POLR3B, POP1, POPDC1, PPM1K, PPP1R14C, PPP1R15A, PPP1R18, PPP2R2B, PPP2R2C, PPP2R5B, PPP2R5C, PPWD1, PRDM8, PREPL, PRICKLE4, PRKAR2A, PRKCA, PROM2, PRPF6, PRR11, PRR15, PRRG1, PRSS22, PRSS23, PSMB9, PSRC1, PTAFR, PTCH1, PTGER4, PTGES2, PTGS1, PTGS2, PTK7, PTPN11, PTPRE, PTPRF, PTPRJ, PTPRS, PUS1, PXK, PYCR3, QNG1, QRICH2, QSOX2, RAB11FIP5, RAB3IL1, RAB40C, RAB4A, RAB8B, RACGAP1, RAE1, RAET1E, RAET1L, RARA, RARG, RASGRP3, RBBP8NL, RBM12, RBM14, RBM28, RBMS2, RCC1, RDH11, REC8, REEP3, RELB, REPIN1, RET, RETREG3, RFC1, RFLNB, RFX5, RGS2, RHEBL1, RHOBTB3, RICTOR, RIGI, RIMKLB, RIMOC1, RIN3, RIPK3, RIPK4, RIPOR2, RMI1, RND3, RNF122, RNF144A, RNF149, RNF168, RNF19B, RNF217, RNF43, ROBO1, ROBO3, ROBO4, RORB, RP2, RPL12, RPL23, RPL28, RPP25, RPS6KA1, RPS6KA2, RPS6KA3, RPS6KC1, RRAGB, RRAGC, RRM2B, RRP12, RRP1B, RRP9, RSAD1, RSAD2, RSPRY1, RTL9, RTN4R, RTP4, RUBCN, RUNX1, RXRA, S100A3, S100A9, S1PR5, SAC3D1, SACK1D, SAMD11, SAMD4A, SAMD9, SAMD9L, SAMHD1, SAMM50, SAPCD2, SAR1A, SAT1, SAV1, SBNO1, SCAP, SCARB2, SCD, SCN3A, SCNN1A, SCPEP1, SDC4, SDCBP, SDCBP2, SDK1, SDR16C5, SEC14L2, SECISBP2L, SECTM1, SEL1L3, SELENOW, SEMA3C, SEMA3F, SEMA4A, SEMA6B, SEPTIN4, SERINC1, SERPINB1, SERPINB13, SERPINB8, SERPINE1, SERPINE2, SETD7, SETX, SF3A1, SFXN2, SGTA, SH2D5, SH3KBP1, SH3RF3, SH3TC2, SHFL, SHISA5, SIPA1L2, SKP2, SLAMF7, SLC12A2, SLC12A7, SLC15A3, SLC16A13, SLC16A3, SLC19A1, SLC22A23, SLC23A2, SLC25A15, SLC25A22, SLC25A28, SLC26A2, SLC29A1, SLC29A3, SLC2A12, SLC2A13, SLC2A4RG, SLC30A4, SLC35A5, SLC35G2, SLC36A1, SLC38A2, SLC38A9, SLC39A10, SLC41A2, SLC5A6, SLC66A2, SLC6A11, SLC6A8, SLC71A1, SLC7A1, SLC7A8, SLC8A2, SLFN12, SLFN5, SLK, SLU7, SMAD6, SMARCA4, SMARCA5, SMARCC1, SMTNL1, SNAI2, SNAPC2, SNN, SNX10, SNX5, SNX9, SOAT1, SOAT2, SOCS3, SOD2, SOST, SOWAHC, SOX12, SOX9, SP100, SP110, SP140L, SP8, SPAG9, SPC24, SPG11, SPOCK1, SPRR1A, SPRY2, SPRY4, SPTA1, SPTBN2, SPTBN5, SPTLC2, SQLE, SQOR, SREBF2, SRGAP2, SRM, STAC, STAMBP, STAMBPL1, STARD4, STARD5, STAT1, STAT2, STEAP3, STIM2, STING1, STON1, STRIP2, STX11, STXBP1, STYK1, SULF2, SVIL, SYNDIG1, SYNE1, SYNE3, SYNPO, SYT1, SYT13, SYT14, SYTL4, TAB1, TACC3, TAF15, TAP1, TAPBP, TAPBPL, TBC1D1, TBCD, TBL3, TCF20, TCF3, TCF7L1, TCFL5, TCN2, TDRD7, TEF, TENM3, TENT5A, TENT5B, TEP1, TEX261, TFEB, TFPI2, TGFA, TGFB2, TGM1, THAP4, THEM6, THEMIS2, THOP1, THSD4, TICAM1, TIMM21, TIMM44, TIMP2, TINAGL1, TIPARP, TIPE1, TLDC2, TLE3, TLR3, TM7SF3, TMBIM1, TMC7, TMC8, TMEM106A, TMEM135, TMEM154, TMEM168, TMEM171, TMEM200A, TMEM201, TMEM219, TMEM62, TMEM63C, TMF1, TMOD2, TMPRSS11E, TNC, TNFAIP2, TNFAIP3, TNFAIP8, TNFRSF10A, TNFRSF10B, TNFRSF14, TNFRSF8, TNFSF10, TNFSF9, TNIK, TNIP1, TNPO2, TNPO3, TNS3, TOB1, TOP2A, TOP2B, TOX2, TP53INP1, TP63, TP73, TPCN1, TRAF1, TRANK1, TRIM14, TRIM21, TRIM22, TRIM26, TRIM38, TRIM44, TRIM5, TRIM69, TRMT1L, TRMT2A, TRMT61A, TRNP1, TRPC4, TSC22D1, TSPAN15, TTLL12, TUBA4A, TXLNG, TYMP, TYSND1, UBASH3B, UBE2I, UBE2J2, UBE2L6, UBE4B, UBL3, UBTF, UGCG, UHMK1, ULK2, UNC119B, UNC5B, UPF1, URB1, URB2, USP13, USP18, USP22, USP33, USP38, USP5, USP7, UTP4, VANGL1, VANGL2, VAPB, VARS1, VDR, VEGFA, VEGFC, VPS26B, VPS37B, VWA2, WARS1, WASHC4, WBP2, WDFY1, WDR18, WDR19, WDR4, WDR44, WDR46, WDR47, WDR5, WNT10A, WNT7B, XAF1, XDH, XPR1, XRN1, XYLT1, YPEL5, ZBED4, ZBTB21, ZBTB32, ZBTB38, ZBTB7A, ZC3H12C, ZC3HAV1, ZCCHC2, ZFP36, ZFP36L2, ZFYVE1, ZFYVE26, ZMAT3, ZMIZ1, ZMYND15, ZNF114, ZNF133, ZNF160, ZNF24, ZNF274, ZNF28, ZNF320, ZNF350, ZNF426, ZNF484, ZNF488, ZNF532, ZNF544, ZNF561, ZNF641, ZNF646, ZNF664, ZNF703, ZNF75A, ZNF766, ZNF83, ZNFX1, ZNRF1, ZSWIM4, ZSWIM8
Column: oncotarget-08-90730-s003.xlsx-DGE_L1h_untreated_significant-Differential_Gene_Expression_DGE_analysis_results
Caption: regulated genes and their Differential Gene Expression (DGE) analysis statistics can be found in **Supplementary Table 2**

Paper: PMC5710881 (part 2 of 2)
